Source: Rummagene, which extracts columns of genes from supplementary tables. Genes are given as human symbols even where the study used another organism, and not in the table's order.

Genes (50): A2M, APOE, C1QA, C1QB, C1QC, C3, CD14, CD163, CD68, CD74, COL1A1, COL1A2, COL3A1, CSF1R, CTSZ, CYBB, DCN, ENG, F13A1, FCGBP, FN1, HCLS1, KCTD12, LAPTM5, LYZ, MGP, MS4A6A, MT-ATP6, MT-CO2, MT-CO3, MT-CYB, MT-ND1, MT-ND2, MT-ND3, MT-ND4, MT-ND4L, MT-ND5, MT-ND6, PCP4, RNASE1, SAT1, SLCO2B1, SPARC, SPI1, SPP1, SRGN, STAB1, TMSB10, TMSB4X, VIM
Column: 13073_2026_1814_MOESM3_ESM.xlsx-MP_Genes-MP_1

Genes (49): AGBL2, C6orf118, CAPS, CCDC40, CDHR3, CFAP100, CFAP157, CFAP43, CFAP44, CFAP45, CFAP46, CFAP47, CFAP52, CFAP54, CFAP70, CFAP73, CFAP96, CIMAP1B, CROCC, DLEC1, DNAAF1, DNAH10, DNAH11, DNAH7, DNAH9, DNAI1, EFHC1, FRMPD2, LRRC71, MAPK15, ODAD1, ROPN1L, RSPH1, SLC47A2, SPAG17, SPAG8, SPEF2, SPMIP6, STRIP2, SYNE1, TEKT2, TOGARAM2, TPPP3, TTLL9, TYMP, UBXN11, ULK4, VWA3A, ZBBX
Column: 13073_2026_1814_MOESM3_ESM.xlsx-MP_Genes-MP_2

Genes (50): ATF3, BAG3, BHLHE40, BTG2, CCN1, CCN2, CRYAB, CSRNP1, DNAJB1, DUSP1, EGR1, ERRFI1, F3, FOS, FOSB, GADD45B, GEM, HSP90AA1, HSPA1A, HSPA1B, HSPA6, HSPB1, HSPD1, HSPE1, HSPH1, IER2, IER3, JUN, JUNB, JUND, KLF10, KLF6, LMNA, MAFF, MAP2K3, MAP3K8, MCL1, NAB2, NR4A1, NR4A2, NR4A3, PER1, RCAN1, RHOB, SAT1, SERPINH1, SOCS3, TAGLN, TNFRSF12A, ZFP36
Column: 13073_2026_1814_MOESM3_ESM.xlsx-MP_Genes-MP_3

Genes (50): BUB1, CCNB1, CDC25B, CDK1, CDKN2C, CENPE, CENPF, CENPI, CENPM, CENPU, ECT2, EZH2, FANCA, FANCI, H1-2, H1-3, H1-4, H1-5, H4C3, HELLS, HMGB2, INCENP, KIF11, KIF20B, KIF22, KIF23, KIF2C, KIFC1, KNSTRN, KPNA2, LMNB1, LMNB2, MKI67, MXD3, NCAPD2, NCAPG, NDC80, NDE1, NUSAP1, PRC1, PTTG1, SMC4, SPAG5, SPC24, TACC3, TOP2A, TPX2, TYMS, UBE2C, ZWINT
Column: 13073_2026_1814_MOESM3_ESM.xlsx-MP_Genes-MP_4

Genes (50): AHCYL2, APLP2, APP, AQP1, C1R, CA2, CHGB, CLU, CP, CPE, CPVL, CRABP2, CST3, CTSD, DKK3, DNER, EFEMP1, ENPP2, F5, FBLN1, FOLR1, FTH1, GALNT11, GNS, IFI6, IGFBP2, IGFBP7, KCNJ13, LGALS3BP, MATN2, MT-CO2, MT-CYB, MT-ND1, MT-ND4, PLTP, PPP1R1B, PRND, PSAP, RBP1, SERPINF1, SFRP1, SFRP5, SLC13A4, SLC39A12, SLC5A5, SOSTDC1, SPARCL1, TTR, TYRP1, WFIKKN2
Column: 13073_2026_1814_MOESM3_ESM.xlsx-MP_Genes-MP_5

Genes (50): AAAS, ACADVL, ACOT11, ARGLU1, CCNL2, CHD2, COL27A1, COL4A5, COL9A1, COL9A2, CSAD, DDX17, DDX5, EGR1, FGFR2, FOS, FYB2, GABBR1, GLIS3, GPCPD1, IMMP2L, INF2, ITGA7, LAMA5, LAMB1, LENG8, LGI1, LUC7L, LUC7L3, NKTR, NPNT, OBSCN, PDLIM7, PHC1, PILRB, PLEKHG4B, PNISR, PRKG1, RGL3, ROBO3, SAMD5, SH3GLB2, SLC7A6, SYNGAP1, TPM1, TRPM3, WSB1, ZBTB9, ZMAT1, ZRANB2
Column: 13073_2026_1814_MOESM3_ESM.xlsx-MP_Genes-MP_6

Genes (50): ACTN1, AHNAK2, BPIFB4, CALD1, CCKAR, CCN1, CCN2, CDKN2B, COL1A1, CRYAB, CTHRC1, CXCL14, EDN2, EFEMP1, EMP1, ENAH, FOSL2, GPRC5A, HTRA1, IGF1, IGFBP7, ITGA3, KRT80, LEFTY2, LOX, LOXL1, LTBP2, LTBP4, MFAP4, MFGE8, NES, PALLD, PDLIM3, PHLDA1, PHLDB2, PMEPA1, PRSS12, PRSS23, RUNX1, S100A6, SERPINA1, SPARC, STK38L, TAGLN, TGFB3, TM4SF1, TNFRSF12A, TPM1, VIM, VMP1
Column: 13073_2026_1814_MOESM3_ESM.xlsx-MP_Genes-MP_7

Genes (50): ABCC5, BPIFB4, BST2, C1R, CCDC194, CMPK2, CSF1, DDX60, DDX60L, EIF2AK2, ELN, EPSTI1, HELZ2, HERC5, HERC6, IFI27, IFI44, IFI44L, IFI6, IFIH1, IFIT1, IFIT3, IRF7, ISG15, ITGB4, LGALS3BP, LY6E, MX1, NLRC5, OAS1, OAS2, OAS3, PARP10, PARP14, PARP9, PLSCR1, PTK2B, RIGI, RNF213, RSAD2, RUFY4, SHFL, SP100, SP110, STAT1, STAT2, TAP1, TRIM22, UBE2L6, XAF1
Column: 13073_2026_1814_MOESM3_ESM.xlsx-MP_Genes-MP_8

Genes (50): AGRN, AJAP1, ATP1A2, BGN, C1R, C1S, CALB1, CDO1, CFB, CFI, COL8A2, COL9A2, COL9A3, CP, CXCL14, EFEMP1, FAM107A, FSTL1, GALNT10, GPCPD1, ID1, ID4, IGFBP2, IGFBP5, ITM2C, KRT8, LAMA5, LAMB1, LRP1, LRP8, MATN2, MDK, MFAP2, MFAP4, MSX2, NRN1, PDE4D, PODXL, PRKG1, PTGDS, SFRP2, SLC16A9, SPARC, SPARCL1, SULF1, TIMP3, TPM1, VIM, WNT2B, ZFP36L2
Column: 13073_2026_1814_MOESM3_ESM.xlsx-MP_Genes-MP_9

Genes (50): ADM, ADSS1, ANKRD37, AQP1, ARRDC3, BHLHE40, CA12, CA9, CDK18, CGNL1, COXFA4L2, DDIT3, DDIT4, EGLN3, EMP3, ENO2, ERO1A, ETS2, GPNMB, HILPDA, HK2, HSD17B14, IER3, IGFBP5, ITGA3, ITPR3, KDM3A, NDRG1, P4HA1, PDK1, PFKFB3, PFKP, PGF, PNCK, PPP1R15A, PTX3, S100A10, S100A6, SLC23A2, SLC2A1, SLC30A10, SLC5A3, SLC6A8, SQSTM1, STAC2, STC2, TFRC, TXNRD1, VEGFA, VIM
Column: 13073_2026_1814_MOESM3_ESM.xlsx-MP_Genes-MP_10

Genes (50): AIFM3, ARGLU1, CCNL2, CDK5RAP3, CDK9, CFAP54, CHD2, COL9A1, COL9A2, COL9A3, DLEC1, EVL, EXD3, EXOC4, FAM193B, GOLGA8B, GRIA3, IDUA, IMMP2L, INTS3, INTS4, IZUMO4, LENG8, LUC7L, LUC7L3, PCED1A, PILRB, PNISR, POGZ, RBM25, RBM6, RECQL5, RGL3, RIC3, ROBO3, SAMD5, STX16, TMEM74B, TNIK, TRO, TRPM3, TTC14, TTLL3, WNT10B, WSB1, ZMAT1, ZNF337, ZNF580, ZNF606, ZRANB2
Column: 13073_2026_1814_MOESM3_ESM.xlsx-Robust_NMF_Programs-aCPP_01_rank2-12_run5_1

Genes (49): ANKDD1B, C14orf180, C20orf96, C6orf118, CAPS, CCDC33, CCDC78, CFAP157, CFAP47, CFAP52, CFAP73, CFAP96, CIMAP1B, CIMIP2B, CROCC, DAPK1, DNAAF1, DNAH10, DNAH11, DNAI1, FOXJ1, HOATZ, LRRC46, LRRC71, MORN5, NEK10, PDK4, RFX3, ROPN1L, SAMHD1, SFRP1, SLC13A4, SLC47A2, SPAG17, SPAG8, SPATA18, SPEF1, SPEF2, SPMIP6, STRIP2, SYNE1, TRPV4, TTC21A, TTR, TUBB4B, TYMP, VWA3A, ZBBX, ZMYND10
Column: 13073_2026_1814_MOESM3_ESM.xlsx-Robust_NMF_Programs-aCPP_01_rank2-12_run6_2

Genes (50): AGRN, APLP2, APP, AQP1, AQP4, C1R, C1S, CDH2, CFB, CFI, CHGB, CLSTN1, CLSTN3, CLU, COLEC12, CP, CPE, CPVL, EFEMP1, ENPP2, FBLN1, GNS, IGFBP2, LAMA5, LGALS3BP, LRP1, MATN2, MRC2, MT-ATP6, MT-CO2, MT-CO3, MT-CYB, MT-ND3, MT-ND4, MT-ND4L, MT-ND5, OLFM3, OS9, PCSK2, PLTP, PSAP, SERPING1, SEZ6L2, SLIT2, SLIT3, SPARC, SPARCL1, SPOCK1, VTN, WFIKKN2
Column: 13073_2026_1814_MOESM3_ESM.xlsx-Robust_NMF_Programs-aCPP_01_rank2-12_run6_6

Genes (49): ANKDD1B, ANXA1, C14orf180, C20orf96, C6orf118, CAPS, CCDC39, CDHR3, CFAP157, CFAP47, CFAP52, CFAP73, CFAP96, CIMAP1B, CIMIP2B, CROCC, DAPK1, DNAAF1, DNAH10, DNAH11, DNAI1, FOXJ1, HOATZ, LRRC46, LRRC71, MORN5, NEK10, PDK4, RFX3, ROPN1L, SAMHD1, SFRP1, SLC13A4, SLC47A2, SPAG17, SPATA18, SPEF1, SPEF2, SPMIP6, STRIP2, SYNE1, TRIM22, TRPV4, TTR, TUBB4B, TYMP, VWA3A, ZBBX, ZMYND10
Column: 13073_2026_1814_MOESM3_ESM.xlsx-Robust_NMF_Programs-aCPP_01_rank2-12_run7_1

Genes (50): ABCC5, AKAP1, AP4B1, ARRDC3, ATF3, BCL3, BHLHE40, BPHL, BTG2, CAMSAP3, CCL2, CCN1, CCN2, CEBPD, COL5A1, CSRNP1, DUSP1, DUSP8, EGR1, ERI2, FOS, FOSB, GEM, GTPBP2, IER2, ITPKB, JUN, JUNB, JUND, MAP3K8, MCL1, NFKB2, NFKBIA, NFKBID, NFKBIZ, NR4A1, NR4A2, NR4A3, PHLDA1, PLEKHG4B, RCAN1, RHOB, SAT1, SOCS3, TAGLN, TMLHE, TNFAIP2, TOB1, VEGFA, ZFP36
Column: 13073_2026_1814_MOESM3_ESM.xlsx-Robust_NMF_Programs-aCPP_01_rank2-12_run8_3

Genes (49): A2M, AIF1, APOE, C1QA, C1QB, C1QC, C3, CAPG, CD14, CD163, CD4, CD74, COL1A1, COL1A2, COL3A1, COL4A2, CTSS, CYBB, DCN, ENG, F13A1, FCER1G, FCGBP, FN1, HCLS1, ID3, IFI44L, IKZF1, IQSEC1, ITGB2, JADE1, LAPTM5, MAFB, MCL1, MGP, RGS1, RHOB, RNASE1, S100A4, SH2B3, SLA, SPP1, TAB1, TMSB4X, TNXB, TYROBP, UTP18, VIM, ZNF302
Column: 13073_2026_1814_MOESM3_ESM.xlsx-Robust_NMF_Programs-aCPP_01_rank2-12_run9_5

Genes (50): ARRDC3, ATF3, BCL3, BHLHE40, BPHL, BTG2, CCL2, CCN1, CCN2, CCNL1, CEBPD, CSRNP1, DUSP1, DUSP8, EGR1, ERI2, FOS, FOSB, GEM, IER2, IER3, IRF1, ITPKB, JUN, JUNB, JUND, MAP3K8, MCL1, MSX2, NFKB2, NFKBIA, NFKBID, NFKBIZ, NR4A1, NR4A2, NR4A3, PHLDA1, PLK2, PTX3, RCAN1, RHOB, SAT1, SH3RF1, SOCS3, TAGLN, TNFAIP2, TOB1, VEGFA, WHRN, ZFP36
Column: 13073_2026_1814_MOESM3_ESM.xlsx-Robust_NMF_Programs-aCPP_01_rank2-12_run10_7

Genes (50): ADAMTS1, ADCYAP1, APCDD1, BCKDHB, BMP7, C22orf15, CA4, CBLN1, CDH6, CRABP2, CTNNA2, GNG11, GPR162, GRIA3, HSPA1B, ID1, ID4, IGFBP7, IGLON5, JAK3, JAM2, KCNC3, L1CAM, LMO2, MAMDC2, MAOB, MAP1B, MDK, MSX1, MXI1, MYLK, NALF1, NNAT, NOG, NRXN1, PRND, PTPRN, ROBO3, SAMD11, SCG3, SCN3B, SLC2A13, SLIT2, SNAP25, SYNM, SYT4, SYT5, TXNIP, VIM, ZNF48
Column: 13073_2026_1814_MOESM3_ESM.xlsx-Robust_NMF_Programs-aCPP_01_rank2-12_run11_8; 13073_2026_1814_MOESM3_ESM.xlsx-Remaining_Robust_NMFs-aCPP_01_rank2-12_run11_8

Genes (50): ASF1B, ATAD2, BRCA1, CARHSP1, CENPI, CENPM, CHAF1A, CHEK1, COCH, DND1, DOT1L, DTL, E2F1, ECT2, EZH2, FANCA, FANCI, GINS2, GNG4, H1-2, H1-3, H1-5, HELLS, HMGB2, KIF11, KNTC1, LIG1, LMNB1, LMNB2, MCM4, MCM7, MCM8, NCAPD2, NCAPG2, NUSAP1, PAQR4, PCK2, PCLAF, PHF19, PLEKHF1, PRC1, SMC4, SPIN4, TACC3, TIMELESS, TPX2, TUBB, TYMS, UHRF1, WDHD1
Column: 13073_2026_1814_MOESM3_ESM.xlsx-Robust_NMF_Programs-aCPP_01_rank2-12_run12_7

Genes (50): AASS, ADAMTS10, ADGRV1, ARHGAP8, ATP13A4, CAMK2G, CCNL2, COL11A2, COL27A1, COL9A1, COL9A2, DMTF1, DOT1L, EGR1, F3, FGFR2, FOS, FOSB, FYB2, GABBR1, GLIS3, GPCPD1, IMMP2L, INF2, ITGA7, IVNS1ABP, LGI1, LUC7L, LUC7L3, NFAT5, NLGN2, NSMF, OBSCN, PDLIM7, PILRB, PLCG1, PLEKHG4B, PNISR, PRKG1, PRPF3, RGL3, SAMD5, SFXN2, SYNGAP1, TARBP1, TPM1, TRAF5, WNK2, ZBTB9, ZNF518A
Column: 13073_2026_1814_MOESM3_ESM.xlsx-Robust_NMF_Programs-aCPP_02_rank2-12_run5_3

Genes (50): ANLN, ARL6IP1, BUB1, CCNB1, CCNB2, CDC25B, CDK1, CDKN2C, CENPF, CKAP2, CKAP5, DLGAP5, ECT2, FOXM1, FZR1, GPSM2, H1-2, H1-3, H1-4, H1-5, H2AX, H2BC9, H4C3, HMGB2, INCENP, KIF11, KIF22, KIF23, KIFC1, KNSTRN, KPNA2, LMNB1, LMNB2, MKI67, MXD3, NCAPD2, NCAPG, NDE1, NMU, NUSAP1, PLK1, PRC1, PTTG1, SMC4, SPAG5, TACC3, TOP2A, TPX2, TROAP, UBE2C
Column: 13073_2026_1814_MOESM3_ESM.xlsx-Robust_NMF_Programs-aCPP_02_rank2-12_run6_6

Genes (50): AGRN, APLP2, APP, BCAM, CALB1, CDO1, CNMD, COL8A2, COLEC12, CP, CXCL14, EFEMP1, EMP1, ENPP2, FAM107A, FBN2, FSTL1, GALNT10, GJA1, H1-0, ID1, IGF1, LEPR, LYPD1, MARCKSL1, MATN2, MDK, MEST, METRN, MFAP2, MSX2, MT-CO3, NRN1, PCP4, PGRMC1, PODXL, POR, PTGDS, RCN1, RDH10, SCD5, SERPINH1, SLC7A1, SPARC, SPARCL1, SULF1, SUSD2, TIMP3, VIM, WIF1
Column: 13073_2026_1814_MOESM3_ESM.xlsx-Robust_NMF_Programs-aCPP_02_rank2-12_run7_2

Genes (50): ADPRS, AGPAT2, ANKRD37, BAIAP3, C22orf15, CALM3, CCDC171, CCDC188, CCNO, CDC20B, CDK2AP2, CEP78, CFAP300, CFAP47, CIMIP1, DNAAF3, DNAJA4, E2F7, FOXJ1, FOXN4, HSP90AA1, HSPA4L, HSPH1, IGFBPL1, LIMS2, MCIDAS, MYB, MYLK, MYO5B, PCSK6, PITPNM1, PLCE1, PLPPR3, PNMA1, POGLUT3, PSENEN, PTPRT, SPATA18, STRBP, SYT5, TEKT2, TM7SF3, TMEM231, TPPP3, TUBB4B, TUBG1, UCP2, USP13, ZBTB21, ZMYND10
Column: 13073_2026_1814_MOESM3_ESM.xlsx-Robust_NMF_Programs-aCPP_02_rank2-12_run7_7; 13073_2026_1814_MOESM3_ESM.xlsx-Remaining_Robust_NMFs-aCPP_02_rank2-12_run7_7

Genes (50): AGBL2, BEST4, C5AR1, CCDC13, CCDC180, CCDC187, CCDC78, CFAP157, CFAP43, CFAP52, CFAP70, CFAP73, CFAP96, CFAP99, CIBAR2, CIMAP1B, CROCC, CROCC2, DLEC1, DNAAF1, DNAH1, DNAH10, DNAH11, DNAH12, DNAH9, DNAI1, DNAI2, DOC2A, DRC3, DYNLT4, EFCAB12, EFHC1, FABP6, FRMPD2, HAGHL, INTU, KIF12, LRRC71, MDH1B, SCO2, SPAG17, SPAG8, STRIP2, SYNE1, TMEM232, TOGARAM2, TYMP, VWA3A, WDR97, ZBBX
Column: 13073_2026_1814_MOESM3_ESM.xlsx-Robust_NMF_Programs-aCPP_02_rank2-12_run8_3

Genes (49): ATAD5, BRCA1, CENPM, CENPP, CENPU, CHAF1A, CHEK1, CHTF18, CTPS1, DNMT1, DSN1, DTL, E2F1, FANCA, FANCI, GINS2, GMNN, HELLS, KNTC1, LIG1, MCM2, MCM3, MCM4, MCM5, MCM6, MCM7, MYBL2, MYO3A, NCAPH2, PCLAF, PCNA, POLA1, POLA2, POLD3, POLE, POLE2, PRIM1, RAD54L, RECQL4, RFC3, RRM1, SLFN11, TCF19, TIMELESS, TYMS, UHRF1, WDR76, XRCC3, ZGRF1
Column: 13073_2026_1814_MOESM3_ESM.xlsx-Robust_NMF_Programs-aCPP_02_rank2-12_run10_3; 13073_2026_1814_MOESM3_ESM.xlsx-Remaining_Robust_NMFs-aCPP_02_rank2-12_run10_3

Genes (50): A2M, ACTA2, APOE, ARHGDIB, BGN, C1QA, C1QB, CD14, CD248, CD74, COL1A1, COL1A2, COL3A1, COL4A1, COL4A2, COL5A1, COL6A3, COXFA4L2, DCN, EGFL7, ENG, ETS1, F13A1, FCGBP, FN1, FXYD5, GSN, ITGA5, ITM2A, LAMA4, LAPTM5, LTBP2, MCAM, MGP, NID1, PDGFB, PECAM1, PLVAP, PLXND1, POSTN, RGCC, RNASE1, SELENOP, SPP1, STAB1, TAGLN, THBS2, THY1, TMSB4X, VWF
Column: 13073_2026_1814_MOESM3_ESM.xlsx-Robust_NMF_Programs-aCPP_02_rank2-12_run11_4

Genes (50): AHCYL2, AK1, ATP2B3, CAPS, CIMAP3, CLDN5, CLU, CYB5R1, DNER, EPAS1, EPHX1, F5, FAM216B, FBLN1, FOLR1, FTH1, FXYD1, FZD8, GALNT11, HOATZ, HSPB8, HTR2C, KCNJ13, MMP14, MORN2, NNAT, NWD1, PIERCE1, PLTP, PPP1R1B, PRAP1, PRND, PRNP, PSAP, SERPINF1, SFRP1, SHISA5, SLC12A4, SLC13A4, SLC17A8, SLC22A8, SLC23A2, SLC39A12, SLC5A5, SOSTDC1, SPMIP6, TTR, TUBB4B, WFIKKN2, WIF1
Column: 13073_2026_1814_MOESM3_ESM.xlsx-Robust_NMF_Programs-aCPP_02_rank2-12_run11_10

Genes (50): ABI3BP, APC2, APCDD1, BLACAT1, BPIFB4, CALB1, CCDC141, CDH6, CLEC19A, CNMD, CNR1, COL9A2, COL9A3, COLGALT2, DACT1, DIRAS3, DLX5, DMD, F3, FGF17, FGF8, GALNT10, GPCPD1, GPRC5B, GPSM1, IL11RA, ITPR3, LHFPL6, LRP8, LRRC75B, MAP2, MMP2, MSX2, NAV1, NFATC4, NKAIN3, PCDH7, PCDH9, PLCL1, PLEKHG1, PNPLA3, PTGDS, SAMD11, SDK2, SEMA3B, SEMA6A, TMT1B, TTN, WNT10B, ZNF536
Column: 13073_2026_1814_MOESM3_ESM.xlsx-Robust_NMF_Programs-aCPP_02_rank2-12_run12_10; 13073_2026_1814_MOESM3_ESM.xlsx-Remaining_Robust_NMFs-aCPP_02_rank2-12_run12_10

Genes (50): ANLN, ARL6IP1, BIRC5, BUB1, CCNB1, CCNB2, CDC25B, CDK1, CDKN2C, CENPF, CKAP2, CKAP5, DLGAP5, ECT2, FZR1, H1-2, H1-3, H1-4, H1-5, H2AX, H4C3, HMGB2, INCENP, KIF11, KIF20A, KIF22, KIF23, KIF2C, KIFC1, KNSTRN, KPNA2, LMNB1, LMNB2, MKI67, MXD3, NCAPD2, NCAPG, NDC80, NDE1, NUSAP1, PLK1, PRC1, PTTG1, SMC4, SPAG5, SPC24, TACC3, TOP2A, TPX2, UBE2C
Column: 13073_2026_1814_MOESM3_ESM.xlsx-Robust_NMF_Programs-aCPP_03_rank2-12_run7_2

Genes (50): AGRN, APCDD1, APLP2, APOE, APP, BCAM, CALB1, CCND2, CDO1, CFI, CNMD, COL8A2, COLEC12, CP, CXCL14, EEF2, EFEMP1, EMP1, ENPP2, FBN2, FSTL1, GALNT10, GJA1, H1-0, IGF1, IGFBP4, KRT8, LAMA5, LEPR, MARCKSL1, MATN2, MDK, MEST, MSX2, NRN1, PCP4, PODXL, PTGDS, PTMS, RDH10, RGS5, SCD5, SLC2A1, SPARC, SPARCL1, SPATS2L, SULF1, SUSD2, VIM, WIF1
Column: 13073_2026_1814_MOESM3_ESM.xlsx-Robust_NMF_Programs-aCPP_03_rank2-12_run7_5

Genes (50): AASS, ADHFE1, ANKRD10, ARGLU1, CCNL2, CDK5RAP3, CHD2, COL27A1, COL9A1, COL9A2, DOT1L, EGR1, F3, FGFR2, FOS, FOSB, FYB2, GABBR1, GLIS3, GPCPD1, IMMP2L, ITGA7, IVNS1ABP, LRRC75B, LUC7L, LUC7L3, NKTR, NPDC1, NSMF, OBSCN, PBX2, PDLIM7, PILRB, PLA2G4B, PLEKHG4B, PNISR, PRKG1, RGL3, ROBO3, SAMD5, SIN3B, SYNGAP1, TIA1, TPM1, TRPM3, VEGFA, WSB1, ZBTB9, ZNF638, ZRANB2
Column: 13073_2026_1814_MOESM3_ESM.xlsx-Robust_NMF_Programs-aCPP_03_rank2-12_run7_6

Genes (50): AGBL2, BEST4, C14orf180, CCDC13, CCDC180, CCDC187, CCDC39, CCDC78, CFAP157, CFAP43, CFAP52, CFAP70, CFAP73, CFAP74, CIBAR2, CIMAP1B, CROCC, CROCC2, DLEC1, DNAAF1, DNAH1, DNAH10, DNAH12, DNAH9, DNAI1, DOCK5, DRC3, DYNLT4, EFCAB12, EFHC1, FABP6, FRMPD2, HAGHL, KIF12, LRGUK, LRRC71, LRRC74B, MDH1B, SCO2, SLC7A6, SPAG17, SPAG8, STRIP2, SYNE1, TMEM232, TOGARAM2, TYMP, VWA3A, WDR97, ZBBX
Column: 13073_2026_1814_MOESM3_ESM.xlsx-Robust_NMF_Programs-aCPP_03_rank2-12_run8_2

Genes (49): ADGRB2, BRCA1, CDC45, CDC6, CDCA7L, CDT1, CENPM, CENPP, CHAF1A, DNMT1, DPYSL5, DTL, E2F1, EZH2, FAM111B, FANCA, FANCI, HELLS, HES4, KNTC1, LIG1, MCM2, MCM3, MCM4, MCM5, MCM6, MCM7, MCM8, MYBL2, MYO3A, NCAPH2, PCLAF, POLE, PRTFDC1, RAD54L, RBL1, RECQL4, RFC3, RRM1, SLFN11, TCF19, TK1, TONSL, TYMS, UHRF1, WDR76, XRCC3, ZGRF1, ZWINT
Column: 13073_2026_1814_MOESM3_ESM.xlsx-Robust_NMF_Programs-aCPP_03_rank2-12_run8_5; 13073_2026_1814_MOESM3_ESM.xlsx-Remaining_Robust_NMFs-aCPP_03_rank2-12_run8_5

Genes (50): ADGRE5, ADPRS, AHI1, ANKRD37, BAIAP3, C22orf15, CALM3, CCDC171, CCNO, CDC20B, CDK2AP2, CEP128, CEP83, CFAP300, CFAP47, CIMIP1, CYTH2, DNAAF3, DNAJA4, E2F7, FOXJ1, FOXN4, HSP90AA1, HSPB1, HSPH1, IGFBPL1, LIMS2, LRP11, MCIDAS, MED25, MYB, NEK10, NUDC, PCSK6, PITPNM1, PLCE1, POGLUT3, PSENEN, RANBP9, ROPN1L, RUVBL2, SPATA18, STIL, STRBP, TEKT2, TM7SF3, TPPP3, USP13, ZFYVE28, ZMYND10
Column: 13073_2026_1814_MOESM3_ESM.xlsx-Robust_NMF_Programs-aCPP_03_rank2-12_run9_3; 13073_2026_1814_MOESM3_ESM.xlsx-Remaining_Robust_NMFs-aCPP_03_rank2-12_run9_3

Genes (50): A2M, ACTA2, APOE, C1QA, C1QB, C1QC, CD14, CD248, CD68, CD74, CD93, COL1A1, COL1A2, COL3A1, COL4A1, COL4A2, COL6A3, CORO1A, CSF1R, CYBB, DCN, EGFL7, ENG, ESAM, F13A1, FCGBP, FLT1, FN1, ITM2A, LAMC3, LAPTM5, MGP, NID1, PECAM1, PLVAP, PLXDC1, POSTN, RNASE1, SPON2, SPP1, SRGN, STAB1, STC1, TAGLN, THBS2, THY1, TMSB4X, TPM2, VWF, ZEB2
Column: 13073_2026_1814_MOESM3_ESM.xlsx-Robust_NMF_Programs-aCPP_03_rank2-12_run10_1

Genes (50): ADAM11, APC2, APCDD1, BLACAT1, BPIFB4, CALB1, CDH6, CHRNA4, CLEC19A, COL11A2, COL16A1, COL9A2, COL9A3, CYP27C1, DAB1, DDIT4L, DIRAS3, DLX5, DMD, F3, FAAH, FREM1, GALNT10, GPCPD1, ID4, IL11RA, KLC3, LAMB1, LRRC75B, LURAP1, MFAP2, MSX2, NFATC4, NKAIN3, NRG1, PCBP4, PDE4D, PNPLA3, PPFIBP2, PTGDS, SAMD11, SEMA3B, SETBP1, SFRP2, SH3TC2, SULF2, SYNE2, TTN, WNT10B, ZNF536
Column: 13073_2026_1814_MOESM3_ESM.xlsx-Robust_NMF_Programs-aCPP_03_rank2-12_run11_10

Genes (50): ABCA4, AHCYL2, AK1, ATP2B3, CAPS, CDKN1A, CFAP144, CFAP95, CIMAP3, CIMIP1, CLU, CTXN1, CYB5R1, DNER, EPHX1, F5, FAM216B, FBLN1, FOLR1, FTH1, FZD8, GALNT11, HOATZ, HSP90AA1, HTR2C, KCNJ13, MFRP, NNAT, NWD1, PIERCE1, PLTP, PPP1R1B, PRAP1, PRND, PRNP, PSAP, RSPH1, SERPINF1, SFRP1, SLC12A4, SLC13A4, SLC17A8, SLC22A8, SLC23A2, SLC5A5, SOSTDC1, SPMIP6, TPPP3, TUBB4B, WFIKKN2
Column: 13073_2026_1814_MOESM3_ESM.xlsx-Robust_NMF_Programs-aCPP_03_rank2-12_run12_12

Genes (50): ADAMTS1, ADGRV1, AFAP1L2, ALDH1A1, APOE, ATP1A2, CACNB4, CCDC141, CFI, CLEC19A, COL9A2, COL9A3, CXCL14, DIRAS3, F3, FAAH, FAM107A, FREM2, GALNT10, GPCPD1, HIF3A, ID1, IVNS1ABP, LAMA5, LRATD2, LRP8, LYPD1, MAF, MDK, MSX2, NPDC1, NRN1, PHYHIPL, PLPP3, PRKG1, RSPO1, SALL3, SAMD5, SEMA3B, SLC16A9, SPARCL1, SYNGAP1, TPM1, TTYH3, WDR86, WNK2, WNT2B, ZBTB9, ZFP36L2, ZMAT1
Column: 13073_2026_1814_MOESM3_ESM.xlsx-Robust_NMF_Programs-aCPP_04_rank2-12_run4_1

Genes (50): AHCYL2, AIFM3, CAPS, CD74, CFAP144, CLU, COL5A3, EFEMP1, F5, FBLN1, FOLR1, FTH1, FUOM, GALNT11, GJA1, HDAC8, HTR2C, HVCN1, IFI6, LGALS3BP, MFRP, MT-ATP6, MT-CYB, MT-ND1, MT-ND2, MT-ND3, MT-ND4, MT-ND4L, MT-ND5, NAPB, PCP4, PER3, PKD2, PLTP, PPP1R1B, PRND, PRNP, SERPINF1, SFRP1, SLC13A4, SLC38A11, SLC47A2, SLC5A5, SOSTDC1, STRIP2, STX4, SYNE1, TRAM1, TTR, WFIKKN2
Column: 13073_2026_1814_MOESM3_ESM.xlsx-Robust_NMF_Programs-aCPP_04_rank2-12_run8_7

Genes (50): ANLN, AURKB, CDK1, CDKN2C, CENPE, CENPF, CENPM, DLGAP5, EZH2, FANCA, FANCI, FBN3, FZR1, H1-2, H1-3, H1-4, H1-5, H4C3, HELLS, HMGB2, KIF15, KIF20B, KIF22, KIF23, KIFC1, KPNA2, LIG1, LMNB1, LMNB2, MKI67, MXD3, NCAPG, NCAPG2, NDC80, NDE1, NMU, NUCKS1, NUSAP1, PCLAF, PRC1, PTTG1, RFC3, SMC4, SPC24, SPC25, TACC3, TMPO, TOP2A, TPX2, TUBB
Column: 13073_2026_1814_MOESM3_ESM.xlsx-Robust_NMF_Programs-aCPP_04_rank2-12_run10_1

Genes (50): ADM, ANXA1, ARHGAP29, BOD1L1, CA9, CDK18, CHDH, CHI3L1, CNOT12, COXFA4L2, DDIT3, DDIT4, DDX60L, EFEMP1, EGLN3, EMP3, ENO2, FAM185A, FXYD5, GPNMB, GSN, HILPDA, IER3, IGFBP5, ITGA3, ITPR3, LGALS1, LRP1, NDRG1, NFKBIA, NT5DC3, ORC5, PDK1, PPP1R15A, PTX3, PWWP2B, RACK1, S100A10, S100A6, SERPINA3, SHC2, SLC2A1, SQSTM1, STAC2, STC2, STXBP1, TRIB2, VEGFA, VIM, WFDC2
Column: 13073_2026_1814_MOESM3_ESM.xlsx-Robust_NMF_Programs-aCPP_04_rank2-12_run11_2

Genes (50): ADPRS, C22orf15, C9orf43, CCDC187, CCDC78, CDHR4, CFAP100, CFAP157, CFAP43, CFAP47, CHST5, CIMAP1B, CIMIP6, CROCC, CROCC2, DHRS1, DNAAF1, DNAH1, DNAH10, DNAI1, DOC2A, DOCK5, DRC3, DYNLT4, GIPR, KATNAL2, KIF12, LGI4, LMNTD1, LRRC71, MAGIX, NELFE, NEU3, NUDT7, PIDD1, SCO2, SLC38A11, SPATA18, SPATA24, STRIP2, SYNE1, TAOK2, TMEM234, TPPP3, TRIM17, TTC21A, TYMP, VSIG8, VWA3A, WDR97
Column: 13073_2026_1814_MOESM3_ESM.xlsx-Robust_NMF_Programs-aCPP_04_rank2-12_run12_4

Genes (50): A2M, AEBP1, AGRN, APOE, APP, ARF1, CD74, CDC73, CLU, COL1A1, COL1A2, COL3A1, CP, CPE, CPVL, DKK3, ECM2, ENPP2, F5, FBLN1, FCGBP, FN1, GSTP1, GTF3C1, ID3, IGFBP6, ITGA3, ITM2C, LAMA5, LRP1, LTBP1, LTBP3, MT-ATP6, MT-CO2, MT-CO3, MT-CYB, MT-ND1, MT-ND2, MT-ND3, MT-ND4, MT-ND4L, NMT1, PLTP, PPIL1, PTPRU, SLC5A3, TM2D3, TMSB4X, TPPP3, TYRP1
Column: 13073_2026_1814_MOESM3_ESM.xlsx-Robust_NMF_Programs-aCPP_05_rank2-12_run5_1

Genes (49): ADPRS, AGBL1, AKNA, BEST4, CAPS, CCDC180, CCDC187, CCDC78, CDC42BPG, CDHR3, CDHR4, CFAP157, CFAP43, CFAP44, CFAP46, CFAP52, CFAP54, CFAP61, CIMAP1B, CROCC, DLEC1, DNAAF1, DNAH10, DNAH6, DNAH9, DNAI1, DOCK5, DYNLT4, FRMPD2, GAS2L2, LRRC46, LRRC71, MAPK15, SAMHD1, SCO2, SLC12A4, SLC7A6, SPAG8, SPEF2, STRIP2, SYNE1, TRMT9B, TRPV4, TTLL9, TYMP, ULK4, VWA3A, WHRN, ZBBX
Column: 13073_2026_1814_MOESM3_ESM.xlsx-Robust_NMF_Programs-aCPP_05_rank2-12_run7_5

Genes (50): AARS1, ADAMTS1, ANXA1, ARRDC3, B2M, BEX3, CETN2, CFB, CLU, CP, CTSB, CXCL14, DDX55, DKK3, EFEMP1, FRZB, FTH1, GDPD2, GLT1D1, GPR143, IFI44L, IFI6, IFITM3, IGFBP6, IGFBP7, ISG15, LCN2, LGALS3BP, LRRC59, METRN, MPDZ, MT-ND1, MT-ND4, MX1, OAS3, PLAAT4, PLTP, PSAP, RIN2, RSAD1, S100B, SAFB2, SFRP1, SLC43A2, SLC5A5, SOD2, TMSB4X, TPPP3, TTR, VIM
Column: 13073_2026_1814_MOESM3_ESM.xlsx-Robust_NMF_Programs-aCPP_06_rank2-12_run6_2

Genes (50): ABCC5, ACTRT3, BEST4, BORCS5, BTG2, CCN1, CDK5, CENATAC, CLASP2, CRYAB, DDIT4, DNAJB1, DUSP1, EGR1, FOS, FOSB, GADD45B, GADD45G, HSP90AA1, HSPA1A, HSPA1B, HSPB1, HSPB8, HSPE1, IER2, IZUMO4, JMJD6, JUN, LRRC74B, LY6G5B, MCL1, MORC4, MYC, NR4A1, NR4A3, PPP1R15A, PUS1, RCAN1, RGL3, RPUSD3, SERPINE1, SERPINH1, TMEM161B, TRPM3, TRPV4, UBC, UPRT, YAF2, ZFP36, ZNF83
Column: 13073_2026_1814_MOESM3_ESM.xlsx-Robust_NMF_Programs-aCPP_06_rank2-12_run6_3

Genes (47): A2M, APOE, B2M, C1QA, C1QC, C3, CD14, CD163, CD4, CD74, CIITA, CSF1R, CYBB, DCN, F13A1, FCGBP, FN1, IGFBP4, IRF8, KCTD12, LAPTM5, LYZ, MAF, MGP, MT-ATP6, MT-CO2, MT-CO3, MT-CYB, MT-ND1, MT-ND2, MT-ND3, MT-ND4, MT-ND4L, MT-ND5, MT-ND6, PLCB2, PLEKHO1, PSAP, RASGRP2, SLCO2B1, SPP1, SRGN, STAB1, TMSB4X, VIM, WIPF1, XKR8
Column: 13073_2026_1814_MOESM3_ESM.xlsx-Robust_NMF_Programs-aCPP_06_rank2-12_run6_5

Genes (45): APOD, ARHGAP9, ATP2A3, CD79A, CLDN11, COL3A1, CXCR4, GIMAP6, GLIPR2, ICAM3, JCHAIN, LMNB1, LSP1, MAF, MAP4K1, MFRP, MGP, MMRN2, MS4A1, MT-ATP6, MT-CO2, MT-CO3, MT-CYB, MT-ND1, MT-ND2, MT-ND3, MT-ND4, MT-ND4L, MT-ND5, MT-ND6, MYO6, NCKAP1L, PIK3CD, PPP1R16B, PREX1, RASGRP2, SAMD9L, SCIMP, SRRM2, STK10, TMC8, TMEM91, VWF, ZBED11, ZRANB2
Column: 13073_2026_1814_MOESM3_ESM.xlsx-Robust_NMF_Programs-aCPP_06_rank2-12_run12_8

Genes (50): BAG3, CCN1, CCN2, CCNL1, CD276, CEBPD, CHST11, CRY1, CRYAB, DDIT3, DEDD2, DNAJA4, DNAJB1, DNAJB4, DUSP1, EGR1, ELOVL5, FOS, FOSB, HMGCR, HMGCS1, HOMER1, HSPA1A, HSPA1B, HSPA6, HSPD1, HSPE1, HSPH1, IFRD1, JUN, JUNB, KLF10, LDLR, MAFF, MAP2K3, MAT2A, MCL1, MMP10, NAB2, NR4A1, NR4A3, PER1, SERPINH1, SOCS3, SPOCD1, SQSTM1, STOM, TUFT1, UGDH, ZFP36
Column: 13073_2026_1814_MOESM3_ESM.xlsx-Robust_NMF_Programs-aCPP_07_rank2-11_run4_4

Genes (50): APOE, B2M, C1QA, C1QC, C3AR1, CAPG, CD14, CD163, CD4, CD68, CD74, CPM, CSF1R, CTSS, CTSZ, CXCL16, CYBA, ENG, F13A1, FCGBP, FTL, GPNMB, IFI30, IQGAP2, LAPTM5, LCP1, LGALS1, LGMN, LIPA, LYVE1, LYZ, MAF, MPEG1, MS4A6A, NIFK, RNASE1, S100A6, S100A9, SELENOP, SLC7A7, SLCO2B1, SPP1, SRGN, STAB1, TAGLN, TLR4, TMSB10, TMSB4X, VIM, VWF
Column: 13073_2026_1814_MOESM3_ESM.xlsx-Robust_NMF_Programs-aCPP_07_rank2-11_run9_5

Genes (50): ACTN1, AQP1, CALD1, CCDC80, CCN2, CDKN2B, COL1A1, CXCL14, DAG1, EFEMP1, ELK1, EPHA2, FBN1, FLNA, GPNMB, HBEGF, HILPDA, IER5L, IFI6, IGF1, IGFBP7, ITGA3, KCTD12, LGALS3BP, LOXL1, LRATD2, LTBP2, NTN4, NUAK2, PDE5A, PDLIM5, PDLIM7, PHLDA1, PLPP1, PRDX4, PRSS23, PTPRU, RGS2, S100A6, SERPINA3, SFRP1, SPARC, STK38L, TM4SF18, TNFRSF12A, TPM1, TPM2, TTC17, UGDH, ZYX
Column: 13073_2026_1814_MOESM3_ESM.xlsx-Robust_NMF_Programs-aCPP_07_rank2-11_run10_10

Genes (50): AAAS, ABCC5, ANKHD1, ANKRD10, CCNL2, CENATAC, CHST11, CLK4, COL11A1, COL21A1, COL4A3, DAB2, DOCK5, EHMT1, FMN1, FTH1, GNAI3, HDAC6, HMOX1, ID1, ID3, IER2, IER5, ITGA7, ITPR2, KCNMA1, KIF12, LUC7L2, MCL1, MFRP, MUC20, OGT, OTX2, PCBP4, PDE6B, PLCB4, PNISR, PNN, RABGAP1L, RBM6, REC8, RSRP1, SAMD11, SAT1, SLC7A6, SYNE2, TIMP3, TRPM3, WSB1, ZFYVE16
Column: 13073_2026_1814_MOESM3_ESM.xlsx-Robust_NMF_Programs-aCPP_08_rank2-12_run2_1; 13073_2026_1814_MOESM3_ESM.xlsx-Remaining_Robust_NMFs-aCPP_08_rank2-12_run2_1

Paper: PMC13737775 (part 1 of 5)
